Paper: PMC3104400
Source: Rummagene, which extracts columns of genes from supplementary tables. Genes are given as human symbols even where the study used another organism, and not in the table's order.

Column: v1.xml-Table_1-Protein_interaction
Genes (5): APLP1, APLP2, APP, BRI3, ITM2B
